Gene lists read by software from the paper's tables and supplementary files (Rummagene). Names were converted to human gene symbols, whatever the organism studied; row order is not kept.

Genes (6): CBS, CDKN2A, FHIT, MGMT, MTHFR, RASSF1
Column: jcav09p2865.nxml--Primer; jcav09p2865.nxml--Gene
Caption: Table **4**  Methylation of the promoter region of genes related to esophageal cancer in Kazakh patientsMTHFRCBSMGMTP16FHITRASSF1A

Paper: PMC6096358
